Paper: PMC7678849 (part 3 of 8)
Source: Rummagene, which extracts columns of genes from supplementary tables. Genes are given as human symbols even where the study used another organism, and not in the table's order.

Column: 41467_2020_19579_MOESM14_ESM.xlsx-Sheet1-Unnamed_10
Caption: of 367 putative TFs were identified in the differential quantitative COGC-seq peaks (Supplementary Data **11**)  Supplementary Dataset 11
Genes (1719): TM9SF1, MNS1, FLNC, RBL2, TRDMT1, WAPL, GINS3, HS3ST6, TRAF7, DDA1, PES1, AKAP1, RABL6, NOM1, APBB2, MRPL24, CTF1, ZRANB1, ZNF384, RANGAP1, GFUS, ZNF787, COMMD9, TBC1D7-LOC100130357, SPIDR, YWHAQ, UBE2R2, CRK, DERL1, UBE4A, SMG8, ATP8B2, PSMD4, WRNIP1, ADGRL1, MCRS1, MSRA, ZNF850, SRSF2, SPTBN4, POLR1B, IDE, GCLC, NAGPA, EME2, ADCK5, ZNF724, ZNF507, TM9SF4, DFFA, CDCA4, PCMT1, FAM234B, CKAP5, H2BC17, PRR14, OTUD4, PPM1D, CBX1, ECE1, PHGDH, MBD6, MYG1, COQ7, PLS1, TMEM41A, IRF2BPL, JARID2, AGAP1, SRPK1, XXYLT1, ERVK3-1, LLGL1, NOSIP, MSL2, LMBR1, EPC2, KIF5C, MPG, THAP1, GLOD4, MLST8, NOB1, PCK2, PAFAH1B1, METTL23, TRNAU1AP, RAD51B, YIF1A, UQCC6, TBC1D16, EGR2, RPS14, PRDM15, RAB5C, ZNF689, SF3B2, FBXL20, GPR108, SLC25A3, TMOD3, ELF2, IQSEC1, CCDC150, PSMD2, ENTPD6, YJU2, ZNF205, APBA3, NUP54, UXS1, ANGPT1, HASPIN, FHIT, CRTC1, ZNF766, RFC2, GIT2, MTHFSD, SEL1L, FLNB, IFT20, MTX1, PET100, MOK, ERO1B, ZNF773, TLE4, TBC1D17, CPSF2, ZNF747, CBX7, PTMA, TBCCD1, IFNGR2, ATAD2, ZNF2, NTHL1, CUEDC2, HNRNPM, METTL15, POP4, TOMM22, STK17A, UCK1, MAGOHB, ANKH, ERN1, YPEL1, MXD3, SCRIB, CREBRF, DYNC1H1, DDX47, CDC45, DCAF8, MELK, TGIF2, NELFB, SREK1, XKR9, ENTREP3, ZNF221, TSLIG3B, CUL3, NOL12, CWC25, BOD1, EPN3, ZBTB14, ZW10, ZNF286A, TERF2, GALK2, SNX5, ZNF624, C16orf86, CYRIB, NUDT21, VDAC2, DORIP1, PTPRN2, WDR18, HP1BP3, KHDRBS3, KSR1, PTDSS2, SEC16A, UBE2G1, TMEM39A, RACGAP1, GUCY1A2, SF3A3, DAGLB, ZFAT, TOR1A, ERICH1, CDKN2A, SNAPC3, DUS3L, TEPSIN, TAX1BP3, FAM111A, PAPSS1, BLCAP, ACTG1, ACSF3, EIF3H, KNOP1, E2F6, MAP3K12, ZBTB17, NAA50, PDRG1, TMEM237, EI24, EIF4EBP1, EIF2B4, CDK10, ZC3H8, ALKBH8, KLHL24, SMG9, TMEM222, USP22, EIF1B, AHCTF1, GDF5, ZNF354A, PGS1, VPS37D, KMT2A, HNRNPA1L2, POLR1G, WDPCP, PER1, RNH1, CFAP99, MTIF2, CSDE1, GNAS, DYNC2LI1, BABAM1, RAB12, SYNCRIP, TRMT44, PPP1R12B, USP32, HIP1, GCC2, ACTR3, ZNF268, EMX1, FGFR1, PRDM4, PTPN4, FJX1, POLR3B, CRIM1, RRM2, C8orf44-SGK3, ZNF768, ARRDC4, RCE1, BCL6, ZNF862, CCDC25, METTL2A, PTPN13, PRKD3, AKT1S1, BIRC5, ZNF749, SURF6, FXN, TWSG1, INTS1, ZFYVE19, SGTA, BRD9, KDM6B, TNFRSF12A, PPP6R3, CYTH1, PTPN21, KCTD21, ECD, C19orf53, CDKL3, CC2D1B, PABPN1, PRRT3, ZNF770, ZNF260, UBR5, HEXA, CAPNS1, ARHGAP39, RECQL4, OLFM2, FAM204A, UBE2N, BAD, RAB1B, DCTN6, SPG21, CDK5RAP2, RIDA, APPL2, TRUB2, POGZ, CHCHD6, THRAP3, PEMT, SECISBP2, REXO4, KAT7, MRPL28, RNF34, CNOT4, ATP6V1D, FSCN1, MYLIP, ZNF664-RFLNA, NAGK, GTF2E2, CREBBP, EIF3B, BRMS1, KIAA1191, FAM193B, RRAS2, IRF3, CYCS, ACAD9, DOCK4, SPRED1, SEC13, ZNF317, ENTR1, PNKD, PCDH10, ACTN4, TIMMDC1, HEXIM2, XPOT, CPPED1, ASPHD2, GOSR2, DMAP1, H2BC18, OVCA2, ASXL1, MLLT1, SHCBP1, MRGBP, GIPC1, RPL12, POLA2, GPD1L, DAGLA, JDP2, OSBPL3, LAMB2, PELI1, SLC27A4, UBC, AP2S1, TIMM13, IPO13, RBM17, YY1AP1, TXNRD1, PPM1A, ARL4C, C6orf62, PUS1, MAP2K2, ZFYVE1, MYL6B, USP5, FOXA2, ARPP19, MNAT1, TXNDC9, THOC3, CD2AP, ACTB, DCLRE1B, NCBP3, RPS6KB2, SAMD4A, HNRNPDL, INCENP, DNMT3B, CEP295, TOGARAM1, SLX4IP, HIVEP1, SLC41A2, SH3BP5L, KPNA2, SIRAL1, ZSWIM6, ALKBH3, GPBP1L1, ALKBH7, BLOC1S2, ARHGDIA, AP5S1, NET1, OSCP1, TOP3A, C8orf76, MUC4, PPP1R13L, GNAO1, IST1, KLHL20, ARHGEF10, ROBO1, CBX5, PUM2, CDIN1, AKIRIN2, JRK, C2orf81, COL1A1, CHURC1-FNTB, SPAST, TRIB1, TLE6, DDRGK1, POLR2A, DGLUCY, EXOC2, ZNF692, UBA52, SNAP47, SMARCD1, FNBP1, ANAPC2, DHX30, SYNPO, HEXIM1, ZNF395, ATG16L2, MTR, CROCC, NDUFB6, DPF2, SP4, FADD, MCM4, NDUFA13, GID4, CANX, RGS5, PPP1R12C, LSM1, ANKRD40, SUMO2, CDCA5, SARNP, STAU1, ZNF165, IER5L, TBC1D20, HEATR3, GSPT1, PARPBP, ZNF239, EXOG, CIC, IPO7, NBPF20, HCFC1R1, DNAJC28, GZF1, ZNF790, ACTR8, NDUFV1, YIPF2, CAMSAP1, PDE6D, PDK2, HSD17B12, H2AJ, TDRP, FARSA, SPRY3, RSL1D1, OR1Q1, ZC3H11A, APIP, UBAC1, ABCA7, MED23, OSR2, GADD45B, ZC3HC1, COPS5, GFPT1, GAA, KIF2A, RNF130, HMGXB3, MRPS23, PLXNA1, NPL, SNX29, GTF2A2, ABCC5, RPS3A, R3HCC1L, EHD1, EXOSC9, MNT, HDGFL2, SRR, RNF145, CSNK2A1, PKMYT1, ATXN2, RNMT, EXO1, TRAPPC4, S100PBP, VPS25, SNX14, CIAO3, FMN2, TBX6, MADD, KCTD10, PDPK1, RBM24, BANF1, HAUS8, JAG2, ZMAT5, CEP41, CORO1C, RPS23, DNAJA2, CYB561D2, FBF1, BORCS8-MEF2B, USP10, DCAF10, NME1, MKKS, LMBRD1, WDR36, MTOR, TLE2, FSAF1, EPS15, SDHA, NR3C1, ZNF32, CTBP1, HES1, PPP1CA, DENND4C, POLD1, WDR5, MXI1, BRF2, RIPK1, ODR4, SP2, EXOC4, MED24, TPGS1, PCIF1, TNKS, RAB1A, NFIC, EDEM2, KIF6, CHEK2, ELP2, ZNF276, SNRPB2, HMGA1, FITM2, TEX22, ANKMY2, TFAP2A, TSNAXIP1, CTSH, PLLP, STX1A, ZNF584, RBCK1, INSR, STK11, PSMA6, PDE12, ZER1, PLEC, SYT7, PIM3, PIGV, TRAPPC9, CARM1, CARS1, RAD54L, RNF214, TMEM127, CKLF-CMTM1, GGPS1, CYP2R1, CAMLG, TRAM1, EMG1, ARHGAP42, MEMO1, FANCI, NAA15, RAB6A, STEAP4, EZH1, B4GALNT4, RAD51AP1, CLPTM1, IFRD2, PPP2R5B, NRTN, ABI2, QTMAN, TRIO, RRP15, TUBB3, DNLZ, CLPTM1L, NAA38, IDI1, ECH1, SMARCA4, CNOT11, EGLN1, CTNNB1, SLC17A7, ATXN1L, SMAD5, SNF8, ABTB1, MRPL39, HAPSTR1, HERC4, IRX5, PSMD11, CDK5, ANKRD50, FBXW11, SIK3, SUGP2, LSM12, HSPA13, TAF5L, ZNF180, AGO2, ZNF25, MECR, IFTAP, KAT2A, ZMIZ2, MYT1L, PTEN, DDIT3, DPM3, ING5, ALG10, NCDN, BRD3, SKIL, SYDE1, SHARPIN, RSPRY1, DPP9, SLC39A6, H2AC4, DLST, CFAP54, MAP3K10, SNX8, TUBG2, NPM1, ZNF354B, FOXO3, UBXN8, WRN, LMAN2, SUCLG1, ZNF691, SAP130, CTXN1, GPT2, HNRNPUL1, KANSL3, RAVER1, SEC24C, DSTYK, EED, ATP5PO, ATXN7L2, CSTPP1, IFT81, FAM193A, IBTK, DNMT1, TMEM250, ZSCAN5A, CCNI, MYBL2, MTERF4, DRC11, RALBP1, PHF12, ALG8, U2AF1L4, CENPU, ZNF451, PDCD5, TAB3, ZC3H6, ATP23, OPCML, CFAP418, WDHD1, ESPL1, ZFP36, SSR2, FAF1, WRAP73, TTBK1, UTP18, KDM7A, ABCB8, ZNF706, MRPS25, RGS12, TCEA1, CYC1, PTRH1, ZNF461, MSH3, PIK3CA, RPS3, DCUN1D1, GSK3A, NRDC, AKIRIN1, ARHGAP11B, MAF1, CRBN, RPL35, USE1, KATNB1, CENPT, TAF2, TAF12, BTRC, NFATC4, FTSJ3, SP1, ANKRD11, MFN2, TNS2, TIMM22, SFSWAP, NR2F6, STK25, MED15, SIRT6, NSMCE2, CCDC126, PCM1, PABIR1, SNRPA1, LMNA, ZNF200, TAOK3, ZNF485, ANAPC11, TTC7B, COIL, ACTR1A, IQCH, DNAJA1, CD2BP2, SERTAD3, COX19, ELP6, VPS28, GRB2, AGAP3, REM2, PRIM1, ZNF554, PNN, MFAP3L, ZC3H3, SLC35A1, PLEKHA8, ZNF628, FBXO33, WASF1, POLG, UBXN7, DCP1A, CNP, PLEKHJ1, CSE1L, CBL, OTUB1, NSFL1C, CCDC117, CACFD1, DPAGT1, FAM219A, QRSL1, PHF21B, CEP89, SREBF2, SLMAP, RALB, DPH3, CHTF18, GMPR2, UBE2C, ZMIZ1, TRMT61A, ZNF225, EML4, CYB561A3, SRP72, KNL1, JUNB, ACTR3B, AIP, ZNF329, ZNF696, AURKAIP1, ZSCAN22, GPHN, PARK7, CAPZB, ZBTB18, POLR3A, BIRC6, MKRN2, ZNF24, BOLA1, AGTPBP1, MGRN1, TRIP4, HERPUD1, WDR31, ADIPOR2, SNX27, KLRG1, CBLL1, RAB35, FAM220A, TOP6BL, UBTF, EXOC8, SRL, TMEM120B, ABCB1, NFXL1, EXOC6B, STK40, TMEM248, FBXW5, USP31, SMIM19, TMEM263, STK11IP, ZNF45, PRRC2B, ZNF420, CMPK1, WDTC1, DNER, CALCOCO2, MTBP, LRPAP1, CSNK1A1, ST3GAL2, XPNPEP3, ALG3, DEK, ANLN, ZFR, CORO1B, BCL2L1, ZC2HC1C, TMED10, HM13, STOML2, YY1, NDUFS3, ADCY8, HSPA8, ZNF383, FOXG1, WIZ, PRDM12, TAF6L, TMEM129, VPS51, TLE3, BAGE, KCTD2, ATOSB, PIGX, NUDCD1, MEF2D, LUC7L, STIP1, SPIRE2, PAFAH2, MTX3, DNAJB6, SMARCD2, MGAT1, KMT2B, UBE2Q1, ZHX3, TOR1B, METTL17, CPNE7, MED27, CDT1, LTO1, SPECC1, TMEM209, DPH1, RNF38, INSIG2, FCSK, C15orf40, TZMP1, SMG1, MEGF6, SIK2, RPS7, TSN, WBP2, EIF1AD, ZNF837, ABL1, FBXO11, ATXN1, LUC7L3, MAP3K3, CNEP1R1, MRPL11, CCDC90B, ZNF133, ZNF217, RAB29, ERMAP, ZBTB7A, DRG2, COPS7A, ARSB, DDX23, ARL4A, RNF10, ESR2, CCDC18, CEP162, FEN1, ARL10, SPATA33, RFX3, NUP214, NOL7, DDX19A, SMIM13, GTF2A1, ACKR3, AIRIM, B3GAT3, TK1, CFL1, SPRY2, SRD5A2, CHMP7, CATSPERG, RB1CC1, ZSCAN30, ZCCHC7, LGMN, AFG1L, PANK4, ZBTB4, MYBL1, PCMTD1, RANBP2, GPATCH8, TAF4, MRPL44, C1orf35, PNRC1, KANK1, HSPBP1, SNX12, VAPA, ZFP41, CAGE1, PAICS, ZCWPW2, FEM1A, DESI2, ZDHHC11B, UQCC4, ORMDL3, METTL3, CIRBP, GDAP1, KHSRP, C11orf24, RRBP1, YBEY, MED13L, SPRED2, XAB2, RPL7, TOP3B, SNRNP70, AXL, ZNF740, UBE2H, DIAPH3, SMARCA2, SIGIRR, LAMTOR3, PSMC4, ELOC, BBS1, ELOB, NRSN2, PPDPF, ZMYM2, USP39, CD47, IGSF8, PLAA, NAA40, SCAMP4, SUPT4H1, ATP13A1, COLEC11, DIDO1, SPTBN1, EHMT1, TCP11L2, CCNL1, BOP1, TOR1AIP1, FANCD2, SSH1, CPEB4, EXOSC4, HACD2, WASHC4, SLC35B4, VPS16, DUT, PRKDC, SCO2, H2BC21, ZNF581, NAT9, GUSB, RPS10-NUDT3, TBL3, HACE1, CAPN7, GGA1, RMC1, LMAN2L, KDM2A, SMUG1, CNST, SYCE2, SEC24D, LSS, C2orf76, COG4, MRPS5, BZW1, GARNL3, ATP11C, WDR1, HEATR6, KDM2B, ERH, ZNF551, UNG, TRIM41, RSRP1, ROMO1, NDUFS7, CRTC2, OGFOD3, THSD7B, MAPK1IP1L, CLSTN2, ZNF335, LRRC41, L3MBTL2, RCOR1, UBE2G2, RYK, PRCC, PTK2, TBC1D2B, PRKCSH, RBM7, PDE8A, CMAS, ATP6V0D1, ZNF274, EIF2S2, NUDT8, PLD5, QSOX2, TTYH3, TPTE, RBM42, TRPC4AP, PDCL3, RAF1, LAMTOR2, PARD6B, SPC25, UBAP2, TSR1, MRPL20, RAP2B, COPG1, IGSF9, LEMD2, MRPL36, RPIA, SNX16, CBX8, ZNF211, MRPL16, TRABD, GNA12, TELO2, PIERCE1, PHF23, PSMB7, NAA60, SLC35E3, PIAS4, MFSD11, RFX1, GGH, CALCOCO1, FAM222A, SKA2, OPA1, MB21D2, MED6, TCF12, ATL3, RRM1, GIGYF2, ILF3, C6orf52, ZNF143, IMP4, ZNF546, PLEKHH3, ATP6V1C1, STMN3, PATZ1, TMEM161A, CHCHD5, KDM4B, TFPT, KCNN1, DCAF17, PEBP1, ELL, EXD3, FOS, ODC1, H3-3A, LOC112694756, FAM53C, OXR1, ZNF576, GMPPA, JPT1, PLIN2, NUP133, TMEM33, FAN1, PCBP2, RTF2, USP30, DPH2, ZFTRAF1, USP21, PABPC1, TCOF1, VPS13A, POLD4, CGGBP1, DDX55, NOP53, THTPA, VPS45, ANKRD39, TUBB4B, RTN2, PPP1CC, UFSP2, KLF6, REXO2, ZNF524, ABLIM2, PSMC3, HYCC1, PANK2, MRPS18C, PIGQ, NELFCD, RPS19, SMIM14, SOWAHC, FBXL6, COPS7B, GLI1, CHMP2A, GABPA, H2BC26, ZNF419, HCFC2, IBA57, RPL36, STON2, OSBPL9, PSMD12, ZNF316, NEURL2, PPP2R3A, CHCHD4, ZFP90, MICOS13, SPACA9, FADS3, HNRNPL, TTLL9, FLYWCH1, SSBP2, DNAJB12, RGS7, RAB40C, NOC2L, RPGRIP1L, EGR1, COPS8, JOSD2, C7orf25, GTF2I, TMEM132B, NEDD8-MDP1, SRP9, GOLGA1, BANP, FBXO45, ASH1L, CC2D1A, PRKCI, C18orf21, VRK1, CD59, DPF1, CASZ1, NCAPH2, DDX49, NUTF2, PTPN1, HEATR5A, TP53BP2, TMEM217, RBBP9, WDR43, ZNF570, AKAP8L, EGLN2, GPR137, PSMC3IP, AKT2, CCDC12, CYLD, EIF2B1, RPS27A, TBC1D31, NSD3, PPP1R7, DEPDC5, RFC5, ACOT11, SGCA, PIM1, SMARCAL1, C19orf67, NANOS2, ADGRV1, FBXO46, TMEM235, B3GALT6, UBTD2, CLINT1, PUSL1, ARID3B, RNF24, NUP35, NR1D2, ACTR2, H2BC12, BCAS3, USP48, AHCYL2, ISCA1, ZNF16, CCDC93, ACSBG2, KLF10, FLACC1, CHD4, FARS2, ZFHX2, POLRMT, SAP30, RSU1, KIAA0753, IPO8, LPXN, SPATA2, RANBP1, CNNM3, E4F1, UBE2J2, MOB3A, NTAN1, PDE4A, ZNF414, SLC9A1, RMND5B, ENO1, SIRT5, ARRDC3, NPTX1, DHX40, ATP13A2, POLR2J3, TCF25, DYNC2I1, TXNL4B, PAK2, XRCC2, TBP, ARHGAP44, FOSB, ADD1, SRCIN1, LMNB2, ZKSCAN2, DGAT1, RAD18, C1orf159, XPO6, ESRRA, DNAJC12, ADO, CINP, MORF4L1, VEZT, IGF2BP3, HSP90AA1, MMAA, CCDC77, BUB1B, DNAJA3, PNPLA6, MAN2C1, UBALD1, ZNF512B, RAD51AP2, PROC, JMJD1C, USP34, CCDC66, FAM110A, DOHH, CCDC57, BRD10, NMNAT1, MCRIP1, CCDC86, CDYL, CDC34, RNFT2, SELENOW, NMT1, PIH1D2, ANKRD30BL, TMUB1, UBIAD1, MAGI1, CANT1, EMSY, SLC4A2, NISCH, SEMA3D, C1D, TRNP1, MTSS2, STK32C, TSSC4, PPP2R5C, PDIA5, SAMD4B, SLC25A44, ASAP1, ZNF227, GPBP1, SLC30A6, WWP1, TACO1, PHF13, GAPVD1, CCDC142, WDR82, TBC1D8, HDAC5, ZNF646, TMED9, TMEM141, STAU2, TMUB2, ACLY, ISCU, DTNBP1, MAX, LSM7, FSD1, FIZ1, DUS2, MRPL40, TMEM245, ZBTB37, ACP6, SPEN, BMS1, PAGR1, MEAF6, PSMB5, MRPL23, VPS13D, OAZ1, PPP3R1, RARS1, CTPS1, ZNF527, SLC37A3, PIP4K2B, PRMT6, MYORG, ILKAP, FBXO48, FOSL1, PANK3, ACYP2, MBD3, BRMS1L, TRMT10B, ARRB2, WARS1, ARID5A, MYO1C, NDUFB10, NKIRAS1, MAU2, SMAP2, UNK, ZYG11B, LTA4H, ACTL6A, PACRG, ISY1-RAB43, DIAPH1, TRAPPC5, YIF1B, ZBTB38, ACBD5, TMPO, DCP1B, RBL1, TMEM70, NQO2, TSC1, MRPL21, POMT1, SLC35F5, SRI, RDH14, LIMS1, ZZZ3, ZNF337, FSTL3, LRATD2, SYMPK, CCDC124, SP3, VTI1B, PPP1R16A, SNRK, PARN, FBXO31, EEF1D, AHSA1, TMEM131, HLCS, CLUH, DPM2, ADPGK, WDR4, TBK1, STKLD1, HSPG2, PHB1, DFFB, GSTZ1, FOXK1, SLC39A13, CSRNP2, TMEM230, RANBP9, TMEM143, KAT8, BTBD2, SAMD1, ECI2, ENTPD2, CNOT6, BMPR1A, AHDC1, TRAP1, STX10, TBPL1, CSTF2T, RPL29, LANCL2, GSR, CYREN, ARHGEF39, CDC42BPA, RPAP1, TMEM94, NPLOC4, IRF2BP1, BCAT2, TMEM74, FAM120B, SLC7A5, ZNF263, KIF15, EIF1, TCFL5, DPY19L4, MTF1, PDE4DIP, PPRC1, SEPHS1, MED11, CCDC191, KAT6A, SPOPL, SLC38A7, GRSF1, NOP16, MTHFD1, VAMP3, SHLD1, TXNRD3, HIKESHI, SAE1, PIGL, NAB2, ING4, LHFPL7, CCNC, H2AC7, KLF4, TMEM11, LNPEP, MITD1, RPS21, MED9, HNRNPF, PRKAA1, PTGES3L, INO80E, NFKBIB, UBE2D1, SIGMAR1, SLC68A1, ALKBH5, CMTM3, NAA35, SFRP2, LMTK3, VIRMA, DNM1, EXOSC7, BOK, TPRG1L, UNKL, IFT56, DDX1, SH2D6, ANAPC5, NPEPPS, MANF, ATP6V1F, NICN1, SLC35E2B, GMCL1, NUP85, RPL32, HHIPL1, NUDT16L1, RPL8, TEAD4, SLC25A19, ACTR3C, WNK1, TRAPPC3, PAFAH1B3, MAFK, INTS12, NUP205, PPIL2, CCNA2, CTNS, PAPOLA, GTF3A, SUSD6, SESN2, LTBP4, RMND1, WDR24, XRN2, CCDC80, NFATC3, DHX8, DNM1L, MAP2K7, HDLBP, STK35, PRKCG, BAP1, TSEN54, ZSCAN2, ZNF721, ANGEL1, SNRPB, OSBPL11, TNIP1, ARV1, TTC28, SEC14L1, TMEM170B, CLEC16A, H2BC11, SAMD12, RLF, TRIM43, EPS15L1, INTS10, TEAD3, GM2A, SETMAR, KLHDC10, MCAT, IL17RD, CPSF1, DBN1, ESYT2, CATSPERD, INTS9, LRRFIP1, DNAAF11, P4HB, TCEA2, RICTOR, PTBP1, CLDND1, MBD5, CBY3, POU3F1, ZNF354C, PWP1, NOL4L

Column: 41467_2020_19579_MOESM14_ESM.xlsx-Sheet1-Unnamed_14
Caption: of 367 putative TFs were identified in the differential quantitative COGC-seq peaks (Supplementary Data **11**)  Supplementary Dataset 11
Genes (359): MITF, BHLHE40, MYF6, TCF7L2, ASCL1, POU6F2, EGR3, KLF16, HES7, TP73, DUXA, CREB1, TGIF2, PAX1, NKX2-8, RBPJ, JUNB, TBX19, YY1, PPARG, TP53, NR3C1, RFX4, MYB, MYCN, TCF4, JDP2, ID4, USF2, REST, EBF1, TF, RXRG, PITX3, SP2, NR2F1, NFIC, HOXC11, JUN, HOXC10, PRDM1, BARHL2, NR2C2, ETV5, MEF2A, GSX1, KLF13, GCM2, HINFP, HNF1A, E2F3, NKX2-3, POU3F1, HES5, GLIS3, NR1H2, EMX2, TEAD1, NRL, HNF4G, GLIS1, TP63, EGR1, TFCP2, EVX1, HOXD12, MYBL1, IRF4, PKNOX1, THAP1, TBXT, SOX9, E2F4, SOX21, KLF4, EVX2, GATA6, NEUROD2, CEBPB, HLF, ZBTB7C, ELF5, NR4A2, TBR1, ERF, PAX3, MNX1, PHOX2A, RXRA, POU4F2, POU1F1, HIF1A, RUNX3, RXRB, NFE2, MLX, IRF7, ETV3, SPI1, PAX5, EN2, DBP, BCL6B, NR3C2, SOX15, INSM1, HSF4, NFKB2, GLIS2, MEOX1, POU2F2, SCRT1, MEF2B, BHLHE23, SOX4, TFAP2B, DUX4, FOXI1, MSC, TFAP2A, AR, CREB3L1, E2F6, OLIG3, MTF1, TBX21, ALX3, SIX1, MNT, ZBTB7B, ONECUT3, TFE3, IRF2, KLF5, TWIST1, ZNF263, ELK1, USF1, FLI1, MEOX2, FOSL2, SREBF1, ELF4, HMBOX1, ZBTB33, E2F8, SOX10, ELK4, TAL1, SRF, ZIC1, FOXK1, GBX1, MIXL1, SNAI2, PAX7, HOXA10, GCM1, SREBF2, LBX2, HESX1, STAT1, YY2, EGR4, SCRT2, SP1, ZNF282, POU3F4, DMRT3, RORB, SP8, EGR2, SOX13, RFX3, ESR2, HOXC13, ZEB1, SPDEF, PPARA, TEAD4, SMAD2, KLF14, HOXA13, ELK3, FEV, NOTO, CDX2, HEY2, ESRRB, ETV1, FOXH1, PAX9, EHF, MEF2D, ZBTB7A, RREB1, MAFG, MEF2C, MAX, BATF, CLOCK, GATA2, TFEB, HOXB3, RORC, ETV6, FOSB, FOXB1, IRF1, HEY1, CTCF, NFE2L2, RUNX1, MLXIPL, ESRRA, HOXD13, E2F2, MYC, FOXF2, CEBPD, SPIC, MAF, HNF1B, NFIX, TFAP2C, IRF8, GRHL2, NR2F2, CENPB, OLIG2, IRF3, MZF1, ELF3, BACH2, POU5F1, ZNF384, TFAP4, PROX1, HNF4A, NR1H4, TEF, EOMES, SIX2, HOXC12, OLIG1, SOX8, ZNF24, GRHL1, HSF2, ZNF740, PLAG1, RFX5, SP4, TBX20, GBX2, HSF1, NFATC3, PBX1, PBX2, ETV2, POU4F1, NEUROG2, JUND, TFEC, CREB3, ZSCAN4, BHLHE41, TBX2, ATF4, XBP1, E2F1, NFYB, NFKB1, GSC2, GSC, ETS1, MYBL2, NKX3-2, PBX3, POU4F3, GLI2, RELA, CTCFL, E2F7, FOXC1, CEBPE, NFYA, IRF5, ARNT, ZNF143, FIGLA, POU2F1, TCF7L1, HOXB2, ONECUT1, BATF3, LEF1, SMAD3, TFDP1, TCF3, FOXA1, GABPA, VENTX, CDX1, GATA1, NEUROD1, SP3, NRF1, NR4A1, POU3F2, ESX1, ZIC4, ZNF410, CEBPG, RARA, FOS, EMX1, ETV4, FOSL1, RFX2, NFIA, FOXP2, RAX, ESR1, RUNX2, REL, ZBTB18, FOXK2, MAFF, POU5F1B, STAT3, HOXD11, MXI1, LHX2, KLF9, ERG, TGIF1, RELB, TEAD2, RORA, IRF9, POU3F3, FOXC2, ELF1, ZIC3, GSX2, PKNOX2, MAFK, ATF7, POU6F1, FOXP1, CEBPA, NFIL3, HOXB13, NHLH1, SRY, HIC2, HOXA2, PROP1
